Paper: PMC11455891
Gene lists read by software from the paper's tables and supplementary files (Rummagene). Names were converted to human gene symbols, whatever the organism studied; row order is not kept.

Column: 41531_2024_Article_791.nxml-Table_1-Target
Genes (5): PRKN, SNCA, LRRK2, PINK1, PARK7

Column: 41531_2024_Article_791.nxml-Table_2-Downstream_targets
Genes (6): NFAT5, NLRP3, INPP5D, STAT3, AKT3, ROCK1
